Paper: PMC1557811 (part 6 of 7)
Source: Rummagene, which extracts columns of genes from supplementary tables. Genes are given as human symbols even where the study used another organism, and not in the table's order.

Column: nar_gkl529_gkl529_Supplementary_Table_1.xls-Chrom3_G4-Ensembl_ID
Caption: [Supplementary Material]
Genes (850): SYNPR FANCD2 HTR3E IFT80 PRR23B WWTR1 FOXP1 BTD PDHB MRPL3 NXPE3 RAB6B P2RY13 LTF CIP2A ZBBX RPN1 TMCC1 TBC1D23 SERPINI2 ABHD6 TCTA GFM1 ARF4 SETD2 ALAS1 KCNAB1 CASR IMPG2 DRC9 LIMD1 DNAH12 HDAC11 USP19 RPSA PSMD2 CACNA1D NEK11 GPD1L ELP6 TAMM41 LRRC15 P4HTM SERPINI1 RAD18 PLSCR1 TKT NUDT16 RPL24 NEK10 TASOR SPATA12 ANO10 HTR3C ARL6 BSN DCUN1D1 SCN5A ECT2 KIF9 PLXND1 CPB1 OXNAD1 MRAS SSUH2 PIK3CB RPL39L EIF2B5 AMT TRH IL12A GRK7 EAF2 TMEM207 RBMS3 INKA1 SCN10A SATB1 DCBLD2 PDE12 GMPS AADAC USP4 SEMA3F UTS2B TPRA1 IGSF10 TPRG1 A4GNT CLEC3B HYAL3 MCCC1 LAMB2 LAMP3 MYRIP SUCNR1 RYBP QRICH1 CEP15 EIF2A GNL3 CLRN1 DNAJC13 DRD3 UBP1 ACVR2B KIAA1143 B4GALT4 ZNF197 SNRK CACNA2D3 MYNN NKIRAS1 LMCD1 SLC25A26 WDR5B PAK2 KLHL24 SLC35A5 C3orf52 ACOX2 SRGAP3 TTC21A BHLHE40 CHL1 CCDC51 RFT1 QARS1 PCOLCE2 MST1R NGLY1 IL1RAP LRRN1 FNDC3B TF GTPBP8 TNK2 RPL29 ARL8B MME ITIH4 FBLN2 WDR49 LRIG1 CMC1 PLA1A SIDT1 PAQR9 MLH1 THRB SSR3 ATP11B IL17RE PFKFB4 MYLK STAC RMP64 NDUFB4 KCNMB3 HYAL1 CEP70 TSC22D2 EIF1B PLXNA1 RPP14 GOLIM4 LARS2 CCDC80 EIF4E3 PRKAR2A IGF2BP2 PROS1 ITGB5 ABHD5 FAM162A MISO1 SEMA3G POU1F1 TFRC LRRC34 XCR1 FSTL1 ROBO1 GTF2E1 SOX2 C3orf38 MED12L BTLA EPHB3 POMGNT2 PRRT3 ARMC8 SS18L2 SHISA5 LYZL4 ABCF3 ILDR1 SEC13 YEATS2 THOC7 C3orf22 FYTTD1 PARL UQCRC1 NECTIN3 SEC62 MRPL47 ROBO2 CTNNB1 VHL MAPKAPK3 SKIL IQCB1 DTX3L PARP3 ALS2CL ABI3BP SLC22A14 PTH1R OR5H2 OXSR1 PPM1L KPNA1 HMCES CD200 MANF PODXL2 PLSCR2 GRAMD1C PIK3R4 NR1I2 SENP5 SPATA16 IQCF1 VPS8 TM4SF18 CHST13 IRAK2 COL8A1 EXOG TNIK NIT2 CMSS1 PROK2 ACP3 EPM2AIP1 NR2C2 NKTR SH3BP5 SLC25A36 LXN FETUB H1-8 CPA3 EOMES TCAIM GPR87 PDZRN3 LSG1 TMEM42 SMC4 MECOM FHIT MFN1 GAP43 DYNC1LI1 NDUFAF3 MFSD1 ACTL6A PARP15 MUC13 NR1D2 VILL RARB THUMPD3 ARGFX CNOT10 CHCHD6 AHSG ACTR8 RBM6 MRPS25 ZNF662 SENP2 SEMA5B ZNF620 CCR5 CX3CR1 MAP3K13 SEC61A1 ABHD14B DAZL SRPRB SLC38A3 ASTE1 LSAMP TRAT1 IQSEC1 FANCD2OS CCNL1 SMARCC1 LRCH3 ZBTB47 RIOX2 KLF15 RHO TRA2B KALRN PCBP4 FBXO40 ALCAM RBM5 H1-10 CMTM6 TAFA1 MAGI1 TGFBR2 ARHGAP31 KLHL6 KAT2B GLT8D1 LRRC31 FLNB SELENOT HES1 TRIM42 CTDSPL STAB1 CCK ABCC5 PLCL2 PARP9 XXYLT1 FBXL2 MYL3 ROPN1B HESX1 HTR3D TADA3 GBE1 CSRNP1 CFAP91 MON1A BOC IL17RC PXK SLITRK3 POPDC2 SLC51A HSPBAP1 CP KLHDC8B DVL3 TRNT1 SERP1 CCDC174 C3orf70 DALRD3 AGTR1 CDCP1 IL5RA DPPA4 P2RY14 WDR48 CFAP100 FAM131A CFAP20DC BFSP2 DENND6A ST6GAL1 FAM107A DNAJB8 CHCHD4 RPUSD3 ACAA1 SLMAP ATG7 NPHP3 CPNE9 KBTBD12 ZNF654 RAP2B SCAP UPK1B COPB2 CCR4 EMC3 PXYLP1 PLXNB1 TP63 CLDN18 WNT7A NME9 LIPH CHDH GP5 LZTFL1 PLAAT1 ERC2 CCDC50 NLGN1 OXTR EIF5A2 ADGRG7 SELENOK IFT57 OXSM RRP9 NAALADL2 HIGD1A EOGT TOMM70 SNX4 TIPARP UBE2E1 CSTA DHX30 PPP2R3A GHSR GPR27 ACTRT3 ZKSCAN7 CLDN1 ZNF445 BRPF1 KLHL40 TMEM115 SLC41A3 TRAK1 CD86 GRM7 MITF P2RY12 NAA50 CNTN6 SLC25A20 KPNA4 CCR8 BDH1 ZNF502 ARHGEF26 MORC1 CSPG5 CIDEC COMMD2 PIGX NME6 RHOA RPL32 ATP6V1A UBA3 DGKG CADPS GATA2 TMEM39A CRBN MAP4 RNF13 VEPH1 SENP7 PTX3 OSBPL11 LPP TSEN2 IMPDH2 EFCAB12 KCNMB2 SETMAR CCR9 SLC9A9 ATP2C1 GMPPB CBLB TM4SF19 MBNL1 USF3 SST TBCCD1 LSM3 PARP14 FRG2C NFKBIZ ITIH3 EPHA3 PCCB DBR1 SPSB4 HTR1F MRPS22 SUCLG2 TAFA4 BCL6 EXOSC7 NSUN3 CNBP TNFSF10 RBSN POC1A CEP19 ZDHHC23 SLC6A11 SLC22A13 ABHD10 UMPS MTMR14 GNB4 GPR156 RAD54L2 OPA1 GYG1 TMEM108 ATR DIPK2A CCDC54 CLSTN2 ZBTB20 NMD3 ZNF80 ATP2B2 TRMT10C TFG RAB5A RETNLB GLB1 FYCO1 ZBTB11 TIMP4 RTP4 RFTN1 MAGEF1 CCDC71 SLC15A2 EDEM1 ADAMTS9 HRH1 IL17RB TTC14 P2RY1 ESYT3 APEH RNF123 MCM2 PLOD2 CADM2 RBP2 ACKR2 CXCR6 SLC7A14 FBXW12 ENTPD3 CRTAP PPM1M MOBP ACAP2 CPOX CD47 ARIH2 B3GALNT1 CLCN2 FAM43A SCHIP1 DOCK3 LHFPL4 ACAD9 ARL6IP5 TNNC1 RPL35A CD96 TMIE CLDN16 HPS3 TMEM43 RUVBL1 HLTF CHMP2B PPARG ZNF35 PIK3CA GP9 GNAT1 TMF1 COPG1 SFMBT1 ABHD14A-ACY1 MYD88 CISH PDIA5 CDV3 MASP1 OGG1 EAF1 SLC49A4 ZNF148 MUC4 SEC22A GPR160 EFCC1 ARL13B NISCH ERICH6 TMEM40 ADIPOQ ADCY5 ZIC1 SLC33A1 NUP210 BAP1 STX19 GNAI2 ECE2 WDR6 SEC22C CAPN7 SOX14 PDCD10 FAIM SPCS1 ARPP21 CLDN11 EPHB1 SLC35G2 TMEM41A CCDC14 GOLGA4 LSMEM2 GOLGB1 CCR1 GORASP1 SLC6A6 HRG MAP6D1 EHHADH RAB7A GHRL ZNF619 BBX HEMK1 EIF4A2 OSBPL10 EEFSEC TUSC2 NEK4 POGLUT1 PHF7 GPR171 COX17 TRPC1 FGD5 EFHB CCR3 RNF168 MB21D2 AP2M1 SLCO2A1 ZNF385D ARHGEF3 MSL2 KLHL18 NRROS TOPBP1 SYN2 STT3B CD80 XPC PRICKLE2 COL7A1 XIRP1 RASSF1 RASA2 PPP4R2 CELSR3 MBD4 USP13 LMLN TMEM89 DHFR2 PDCD6IP TEX55 VGLL4 ZNF501 FAM194C CCRL2 DZIP1L FAM3D DPPA2 JAGN1 SAMD7 MELTF MIX23 TOP2B GUCA1C PIGZ CNTN4 PEX5L STAG1 CPNE4 ZMYND10 ZMAT3 CAMK2N2 HCLS1 APPL1 MST1 KIF15 XRN1 ADPRH HGD XYLB P3H2 THPO VIPR1 CEP97 PCNP TBC1D5 POLQ PRKCI OSTN NPRL2 AMIGO3 RTP1 QTRT2 WNT5A ZBED2 ACKR4 TM4SF4 LRRC3B PLD1 RBP1 CAV3 GADL1 PSMD6 POLR2H NT5DC2 PLSCR4 CMTM7 C3orf62 ZPLD1 PFN2 ALDH1L1 CACNA2D2 WDR82 SIAH2 GLYCTK HHATL PLS1 TEX264 KCNH8 UROC1 UCN2 KCTD6 IP6K2 MCF2L2 HHLA2 LRTM1 ATP1B3 ZDHHC19 CDHR4 CEP63 UBA5 NDUFB5 IQCF2 ARL14 NCBP2 SPICE1 IFT122 UBA7 AMOTL2 CYB561D2 SLC6A1 RAB43 PHLDB2 IHO1 WDR53 PP2D1 GALNT15 SI SLC2A2 GRM2 PBRM1 CYP8B1 RTP2 IL20RB GK5 CHST2 FOXL2 PRKCD B3GNT5 SUMF1 FEZF2 CHRD CRELD1 SLC25A38 PCYT1A NICN1 CCDC12 RFC4 TGM4 LRRFIP2 DZIP3 DHX36 ATRIP ABTB1 RTP3 EIF4G1 RARRES1 CD200R1 HACL1 PTPN23 ZNF660 DPH3 ANAPC13 SLC6A20 AZI2 RYK RAF1 FXR1 CDC25A IP6K1 GCSAM PLCD1 AADACL2 TIMMDC1 ITGA9 CAMK1 GSK3B OR5K4 RNF7 SCN11A PTPRG TMEM44 MKRN2 RABL3 GPR62 KNG1 SGO1 SEMA3B CCDC191 BCHE DLG1 DLEC1 ZXDC C3orf18 LEKR1 HYAL2 NMNAT3 DAG1 SHQ1 PPP1R2 NCK1 TM4SF1 LRRC2

Column: nar_gkl529_gkl529_Supplementary_Table_1.xls-Chrom3_G4-HGNC
Caption: [Supplementary Material]
Genes (651): RHO GPX1 TAFA4 CRIPTO CHST13 BDH1 SATB1 DOCK3 CPOX TMEM43 COPB2 VGLL4 PCOLCE2 TADA3 EFHB POC1A PLCD1 WDR49 GTF2E1 LYZL4 GPR27 SLC6A20 MCM2 NR1I2 SOX2 NDUFB4 GUCA1C AP2M1 ATP2B2 PLAAT1 HCLS1 WNT7A TRNT1 NUP210 ABCF3 H1-8 HSPBAP1 SI FEZF2 COL8A1 ADAMTS9 GPR156 ACTR8 IL12A TOMM70 RPL32 NR2C2 KLHL6 ZNF660 CLSTN2 TIMP4 ADCY5 IQCF1 NFKBIZ MFN1 EPHB1 ROBO2 SIAH2 ACVR2B COPG1 EXOSC7 CCR8 SLC49A4 STAG1 TNNC1 RYK COX17 DCBLD2 CSRNP1 PLA1A KCNAB1 FBXO40 FNDC3B MED12L ECE2 ARL13B IFT57 ZNF502 GCSAM RBP2 XIRP1 SEMA3B LMCD1 MAGI1 RASA2 THUMPD3 RTP3 FHIT SCHIP1 GAP43 SEC22C SLC35G2 MSL2 RBM5 CIDEC DVL3 KLHL40 SOX14 TP63 PXYLP1 UCN2 GYG1 ABCC5 CCDC191 YEATS2 LZTFL1 MST1R TTC14 MYLK SUMF1 XRN1 SLC12A8 SLC2A2 RNF7 GLB1 ACOX2 COL7A1 SLC33A1 GLT8D1 CPA3 ARL6IP5 CNOT10 RBMS3 PRICKLE2 IQSEC1 TOP2B FBLN2 GP9 IP6K2 ZNF501 SRPRB USF3 UBE2E1 JAGN1 CD47 PCYT1A LRRC34 SLMAP TOPBP1 RUVBL1 SENP7 CLDN16 KCNH8 EAF1 CLEC3B NMD3 MME TMEM41A ITIH4 HTR3E IFT80 POU1F1 SLC6A1 PCBP4 WDR53 B3GALNT1 ZIC1 BCHE TM4SF4 ZBED2 BHLHE40 CHL1 RYBP TMEM39A PIK3CA GPD1L CIP2A GNAI2 TTC21A PDHB NICN1 IL1RAP CELSR3 ACTL6A TPRA1 CCNL1 TMIE SS18L2 SEC61A1 CAV3 ZDHHC19 PDCD6IP RASSF1 RAD18 TAFA1 DYNC1LI1 CPNE4 ALDH1L1 SLC25A26 MANF SCN11A EIF4G1 FYCO1 PSMD2 PRKAR2A RAB43 PDCD10 IGSF10 SNX4 RPUSD3 EIF4A2 HESX1 BAP1 DBR1 RIOX2 MRPS22 WWTR1 CD200 AZI2 HYAL1 ATP6V1A PIK3CB MYL3 NR1D2 SLC6A11 ADGRG7 PLXND1 EHHADH PARP14 EIF5A2 TRIM59 DGKG CHDH SCN5A LRIG1 BRPF1 CHST2 SLC22A14 IFRD2 ILDR1 EOMES VPS8 P2RY12 PLSCR1 DAZL TRIM42 BFSP2 DRC9 PODXL2 CSTA SKIL OXSR1 SUCNR1 PTPRG MUC13 CASR ZNF654 LRCH3 MRPS25 NRROS CLRN1 GRM2 OSBPL11 MBNL1 FANCD2 XYLB ZBTB20 MYRIP RPSA ARIH2 RPL29 THPO ITGA9 RHOA ALCAM IFT122 CP TMEM40 ARL6 RBM15B OGG1 TNK2 PLSCR2 CCR4 HPS3 WDR5B CISH ARMC8 CNTN6 TWF2 FYTTD1 TCTA COMMD2 RNF123 TF KIF9 MAP3K13 ZNF620 GPR160 SYNPR KLF15 CAMK1 WDR48 KPNA1 CACNA2D3 DLEC1 MON1A STAC AMOTL2 CHCHD6 QTRT2 PHF7 CX3CR1 RNF13 PARP3 LRRC3B XCR1 SFMBT1 CRTAP TIPARP MKRN2 HRG PPP2R3A KAT2B RPN1 IL5RA CBLB SENP5 OXTR AMT CCR9 IP6K1 HTR3C SENP2 POPDC2 B3GNT5 DPPA2 ABTB1 ZBTB11 P3H2 AGTR1 NSUN3 NCBP2 MCF2L2 GP5 UMPS PEX5L CRBN NIT2 TGFBR2 CCR1 LSM3 RABL3 TNIK TM4SF1 CCDC12 CTNNB1 PFKFB4 CEP97 ARF4 NISCH RAB5A LRRC15 TEX264 SLC41A3 OR5H2 AHSG PLSCR4 KIF15 FOXL2 CCR5 IQCB1 NCKIPSD SMARCC1 PPARG SPATA12 VIPR1 PRKCD SLC9A9 SST CYB561D2 RAB6B APEH SUCLG2 GADL1 GNAT1 SERPINI2 USP13 SMC4 HTR1F CXCR6 ZNF385D SEC22A MORC1 RPL35A CAPN7 LRRFIP2 USP19 GHSR SEC62 NPHP3 TREX1 SH3BP5 TGM4 FGD5 HYAL2 CD200R1 GFM1 GPR62 BTD CCDC14 XPC GMPPB LIMD1 PLXNB1 SLC15A2 ZNF197 KALRN LXN RPL39L DHFR2 HGD LAMP3 SPCS1 ZNF80 PLXNA1 SERPINI1 PPM1L SPATA16 DCP1A UBP1 DAG1 HRH1 SHQ1 SYN2 TRA2B DZIP1L PLOD2 MELTF IMPG2 SRGAP3 MST1 CNBP KLHL18 ABHD10 LPP GPR171 ABI3BP PPP1R2 NKTR ZMYND10 POLQ NDUFB5 FAM3D ETV5 DPH3 RFC4 RAF1 SAMD7 PLCXD2 DRD3 GNB4 NGLY1 PCCB ATR NEK11 RETNLB TUSC2 CD80 CCR3 IRAK2 NKIRAS1 CHRD UBA3 NME6 ABHD5 EIF4E3 ALAS1 DPPA4 FAIM SLC35A5 THRB CPB1 SNRK FSTL1 KPNA4 SEMA3F DNAJC13 ZNF445 TSC22D2 TFRC AADAC BCL6 GNL3 TMF1 ARL8B PLS1 ABHD6 UPK1B FETUB LIPH SLC22A13 BTLA CMTM6 P2RY14 TMEM42 PLCL2 CDC25A TKT MYD88 TFG IQCF2 DALRD3 CD96 EXOG IL17RB FLNB PFN2 LRRN1 CYP8B1 IL17RE RBP1 TNFSF10 ACAD9 PARL HDAC11 RBSN PIK3R4 RNF168 ZNF148 EIF2B5 DHX36 KCNMB3 ACY1 LARS2 ATP2C1 CD86 WDR6 SLC25A20 SGO1 STAB1 PROS1 EPHB3 NPRL2 ATP1B3 RPP14 OSBPL10 RFT1 BSN ZKSCAN7 SLC6A6 ACAP2 CDCP1 CLCN2 GRK7 TRMT10C ZNF619 ENTPD3 GBE1 ROBO1 IL17RC ASB14 MITF SETMAR PTH1R POLR2H ALG3 CCDC13 DHX30 HHLA2 RAP2B MRAS LMLN IMPDH2 SLCO2A1 ALS2CL DNAJB8 LTF RARRES1 NUDT16 PARP15 WNT5A PRKCI GORASP1 OPA1 SLC38A3 GMPS SEC13 NEK4 ECT2 NXPE3 HES1 KCTD6 OR5K1 TRH MYNN PLD1 MCCC1 MRPL3 EAF2 ZNF35 ATG7 UQCRC1 MAPKAPK3 ADPRH USP4 CADM2 CLDN1 EPHA3 GOLIM4 ARHGEF3 HLTF HEMK1 TBC1D5 GATA2 FOXP1 NECTIN3 GALNT15 ATP11B KCNMB2 MAGEF1 GOLGA4 H1-10 ACP3 PAK2 EDEM1 PDZRN3 SCN10A KIAA1143 PTX3 CCK B4GALT4 SSR3 LRRC2 DTX3L MBD4 CTDSPL ITIH3 MASP1 SLITRK3 PTPN23 VHL RBM6 VILL ZDHHC23 ITGB5 LSAMP SIDT1 CNTN4 A4GNT CLDN11 P2RY1 OR5H6 GOLGB1 MLH1 NCK1 ACAA1 LAMB2 MOBP MECOM ADIPOQ

Column: nar_gkl529_gkl529_Supplementary_Table_1.xls-Chrom2_G4-Ensembl_ID
Caption: [Supplementary Material]
Genes (980): SEPTIN2 PFN4 CXCR1 GMCL1 SLC66A3 SNX17 FABP1 IL1R2 MTERF4 PPP1R21 TTN CACNB4 CRYGC NPPC STRN KCNH7 SLC30A6 PPIG HEATR5B FAP CREB1 EN1 ARID5A POLR1B COPS8 LRATD1 USP40 GCKR ALK MYL1 ITPRIPL1 BIRC6 METAP1D ST6GAL2 FAHD2B DPY30 LRRFIP1 BMP10 SULT1C2 MALL GALNT14 SP100 FANCL MOGAT1 LMAN2L RTN4 TMEM37 FARP2 CXCR2 EPAS1 CAPN10 HOXD11 FBXO36 VPS54 CNOT11 RBM43 FZD7 RETSAT TRIP12 MAP4K4 REV1 ASAP2 IL1A TLK1 CYP20A1 WDR75 COPS7B ERLEC1 MRPS5 TMEFF2 COBLL1 RAB1A ATG9A WDR54 ATG16L1 ALPP ZC3H15 SNRPG PRADC1 CMKLR2 IWS1 DNAJB2 HIBCH TEX261 IDH1 EIF5B MAIP1 CDCA7 CHMP3 ROCK2 MCM6 MYT1L WDR35 FAM124B SCN3A STK39 CRIPT RPE LGALSL BARD1 OTOF NEU2 R3HDM1 NCAPH KLF11 ATIC UCN CRYBA2 KYNU MEMO1 GPR35 ELMOD3 CIMIP6 C2orf42 ZC3H8 OSR1 TFPI ACTG2 DUSP11 DLX1 SLC35F5 PPP1R7 CXCR4 ID2 MPHOSPH10 VWA3B CRACDL CRYGA SFXN5 LCT GEN1 COL6A3 SEMA4C SMC6 SLC9A2 MDH1 IL36RN ADI1 ZFAND2B CCDC150 PCBP1 IFIH1 INPP4A STAMBP SPATS2L TIMCC COLEC11 SEMA4F TANK DAPL1 ITM2C KIDINS220 MAP3K20 E2F6 IKZF2 PAX8 FRZB STK11IP DYNC2LI1 HTRA2 ALPG ITGA4 RAPGEF4 FAM117B GPR75 AGXT OR6B3 PREPL MAP3K2 TUBA3D CRYGD SH2D6 GREB1 CEBPZ LDAH DTYMK TRPM8 HADHA TMEM178A MYO1B HDAC4 TP53I3 DNAJC5G ETAA1 RNF181 PROM2 CAB39 HNRNPA3 IL36B IRS1 BOLL NFE2L2 PDK1 MRPS9 MCEE FAM171B STAT1 IL36R SUMO1 INSIG2 CLASP1 SLC3A1 CCNYL1 ANKRD30BL EDAR KCNJ13 TRAK2 SOS1 NAB1 PSMD1 PCYOX1 WNT10A CARF PAX3 ADCY3 PROC TRIM54 ECEL1 IL33R DAW1 ASTL IL1R1 STARD7 LTBP1 COQ10B FBXO11 SIX3 RAB17 ZNF513 NOP58 BOLA3 EIF2B4 SERTAD2 CD8B CFLAR THADA GEMIN6 SLC11A1 LYPD6B NR4A2 EIPR1 MARCHF4 NDUFB3 SCN7A ABCG8 UXS1 SP110 GAL3ST2 IL36A COL3A1 NRBP1 FAHD2A ANTXR1 IL36G ACP1 EHBP1 GPR39 CYP26B1 ZFP36L2 PTMA AFF3 UNC50 DYSF CASP10 MATN3 PUS10 SNRNP200 RMND5A NBEAL1 ZNF514 LRP2 TMEM87B ICA1L CNNM3 PTH2R FASTKD1 DTNB PDE6D USP37 ARL4C ACKR3 PEX13 MXD1 CREG2 PNKD FARSB UBXN2A SOWAHC STON1-GTF2A1L KCNE4 CKAP2L LPIN1 WIPF1 ABCG5 ZNF385B IFT70B ARL6IP6 CCDC138 TMEM163 CNGA3 TTC31 ANKZF1 REL PDIA6 HDLBP RPL37A STRADB NLRC4 ODC1 GORASP2 COA5 FAM168B HS1BP3 ARPC2 VRK2 ST3GAL5 ZAP70 HOXD1 DIS3L2 EMX1 DPP10 LOXL3 INPP1 GTF3C2 RIF1 SP140L GRB14 MDH1B RHOQ SRSF7 ASNSD1 APOB CYTIP SCTR AMER3 NUP35 TTLL4 ACTR3 GKN2 DPYSL5 CENPO RAB3GAP1 BUB1 SEPTIN10 FKBP7 MTLN WDR33 SLC39A10 CCDC88A POLR1A HPCAL1 RNF25 SOCS5 GALNT3 MOGS MORN2 KCNJ3 LYPD6 SCN9A IL1RN OTOS SLC4A10 DNAJC10 PLEK MZT2B CYP1B1 SMPD4 NMUR1 PRKAG3 AGPS SLC38A11 CAPG SNRNP27 MSH2 CFAP36 PHOSPHO2 GLI2 DRC1 RHOB MYCN CHST10 CLIP4 CYBRD1 ABCB6 SCN2A NABP1 IFT70A AGAP1 PID1 CERKL AOX1 TANC1 CCT4 ADGRF3 DCAF17 FASTKD2 SLC30A3 SMYD1 GCC2 PTPN18 MRPL35 RBMS1 GPR17 MAT2A C2orf69 NOL10 ASIC4 DRC11 ILKAP CHAC2 CFC1B ATL2 POU3F3 NAT8 PECR CALCRL M1AP TXNDC9 ANKRD23 SCLY ORC4 LCLAT1 STAM2 RTKN ADAM17 NTSR2 CIAO1 TRIB2 SPTBN1 SPMIP9 GTF3C3 PKDCC NUCLEOLIN MITD1 OXER1 PROKR1 IL1B RPIA SDC1 SLC5A6 TMBIM1 CAD CDK15 UBE2F PLCD4 PRR30 TTC32 GDF7 ACADL CGREF1 REEP1 DDX1 INO80B OLA1 EPB41L5 FKBP1B EIF2AK3 RPS27A CIRSR DYNC1I2 MTHFD2 FOXN2 NMI CCDC93 ARHGAP15 NRP2 TPO SH3BP4 CHRND BAZ2B NIFK ORC2 NDUFS1 PTPN4 PMS1 SPOPL GLS CNRIP1 INHA ING5 ACYP2 PIKFYVE CD207 NXPH2 NEUROD1 COMMD1 VIL1 FOSL2 SP140 MCFD2 EPCAM USP39 IL37 LHCGR C1QL2 ADAM23 FLACC1 CASP8 KHK ECRG4 TIA1 CCDC141 TPRKB SPRED2 DHRS9 NHEJ1 ALLC LYG2 KLHL30 LNPK SFTPB HK2 DQX1 NIF3L1 HAT1 CAVIN2 HOXD9 DLX2 MBOAT2 AMMECR1L ATOH8 SLC8A1 SCG2 SRBD1 VSNL1 TAF1B RAMP1 NGEF UGGT1 NRXN1 IHH TFCP2L1 CRYGB SMYD5 CCL20 PARD3B AAMP YPEL5 TGOLN2 PIGF FMNL2 EMILIN1 ANXA4 INHBB CLEC4F DGUOK GNLY ATG4B STAT4 APLF ASB1 TNS1 EFHD1 MLPH RFTN2 TMEM182 ATP6V1C2 LONRF2 HNMT CNNM4 GALNT13 PTRHD1 SESTD1 HOXD13 ZSWIM2 ITGA6 WDFY1 CCDC142 CAPN13 FBLN7 TEX44 SFT2D3 SERPINE2 KCNF1 ALPI KCNG3 CTDSP1 RANBP2 ZC3H6 ALKAL2 OR6B2 HOXD10 METTL8 TYW5 UGP2 LRP1B OTX1 REG3G CATSPERT ORMDL1 AGBL5 HOXD4 FIGN TMEM169 GPATCH11 AUP1 TACR1 SSB EEF1B2 SELENOI HNRNPLL TMEM237 CHCHD5 YIPF4 ARHGAP25 CALM2 ERBB4 B3GALT1 PAPOLG RUFY4 ITGB6 ZEB2 DNPEP FHL2 TTC27 MSH6 CLK1 ATF2 CWC22 TEKT4 CFAP65 ACVR1C MMADHC TCF7L1 GCG GPC1 MPV17 GPR148 CPSF3 DDX18 EVA1A PKP4 XRCC5 DNMT3A BOK SLC40A1 RPS7 CYRIA SNTG2 TRAPPC12 ESPNL C1D CFC1 ZNF804A ITPRID2 RETREG2 TTC21B TSLIG2 WDSUB1 SULT1C4 THUMPD2 GGCX ATRAID HOXD3 MRPL44 HJURP BABAM2 CHRNG COX7A2L PRKCE NDUFAF7 RAB10 GCA LIMS1 CNTNAP5 RRM2 SIX2 MEIS1 PPM1G INPP5D MARCO WDCP TMEM150A CHPF PUM2 PLEKHH2 SLC4A1AP HAAO EHD3 SPHKAP WNT6 RSAD2 CPO ERMN CATIP DNAJC27 UGT1A6 DARS1 IL38 MAP2 TGFA RNPEPL1 ANKRD53 CCNT2 TTC7A TSPYL6 GPR45 TOGARAM2 PLEKHA3 TGFBRAP1 ABCA12 TLX2 MRPL30 KCNS3 CDC42EP3 KANSL1L GPD2 ANKMY1 NCOA1 ABI2 ACTR1B CCDC121 HES6 ERCC3 FZD5 HECW2 METTL21A KRTCAP3 TMSB10 VAX2 GLB1L MGAT5 GMPPA PCGF1 XDH SGPP2 SOX11 PSMD14 PLEKHB2 RBKS ALMS1 CDK5R2 USP34 SULT1C3 TRIM43 LANCL1 PNO1 CCDC74B SPATA3 IMMT ASXL2 ANAPC1 ACVR1 TMEM18 COX5B NDUFA10 RPRM STK25 SF3B1 PELI1 EIF2AK2 OSGEPL1 SAG G6PC2 CYP27C1 SUCLG1 DOCK10 PDE1A CHRNA1 NT5C1B ABHD1 DBI NCKAP1 GALNT5 SCRN3 FEV ACVR2A SP3 ABCB11 RMDN2 IMP4 RFX8 SNORC ACTR2 ICOS SF3B6 OSBPL6 KCTD18 LYG1 MTX2 SLC1A4 IL18R1 SLC67A2 LY75 CAMKMT DES CTNNA2 CNOT9 MTIF2 PREB FNDC4 YWHAQ HYCC2 EGR4 TMEM17 MGAT4A GRHL1 MREG HOXD12 LAPTM4A CNPPD1 DNER ARMC9 ACSL3 IGFBP2 GKN1 CUL3 ZNF638 TRMT61B CCT7 FOXD4 KCNK3 INO80D HOXD8 RALB PGAP1 ITGB1BP1 MERTK TUBA3E BIN1 LIPT1 RGPD4 AP1S3 TUBA4A TMEM177 MFSD6 REG1B STK17B SLC4A3 ZNG1B SATB2 FSHR POLR2D C2orf66 IGFBP5 TSGA10 FIGLA AFTPH PDCL3 DGKD PLA2R1 ARHGEF4 NPHP1 SPAST SPR B3GNT7 GFPT1 GPR155 GPR55 CENPA VAMP5 RNASEH1 EPHA4 SMARCAL1 LRRTM4 COPS9 NPAS2 EIF4E2 FN1 CPS1 PRKD3 NCK2 CD8A GPN1 AQP12A TMEM214 KDM3A RAPH1 PDE11A NBAS STEAP3 AAK1 PSME4 UBE2E3 TTL GYPC MYO3B REG3A CIMIP5 MOB1A CRIM1 IL18RAP BCL2L11 GCFC2 IFT172 MARCHF7 EML4 NFU1 CYP27A1 SLC19A3 REG1A KIF3C MOB4 PTPRN TNFAIP6 UPP2 POLE4 MSTN STK16 UBXN4 MRPL19 CD28 HSPD1 PLCL1 RGPD5 SLC5A7 BBS5 AGFG1 HTR2B NEB RPL31 WDR12 MAP4K3 PPM1B DHX57 MAPRE3 EFEMP1 SPAG16 TSLIG3A QTMAN XPO1 STK36 ITSN2 RAB11FIP5 RND3 PRLH TNP1 SGO2 C2orf76 SLC25A12 PTCD3 B3GNT2 KRCC1 PASK CHN1 ARL5A SLC16A14 BCL11A ACOXL CEP68 TM4SF20 CSRNP3 KCNIP3 SAP130 CCDC148 THNSL2 GAD1 THAP4 ADD2 RHBDD1 PLGLB2 MFF DPP4 GPAT2 DUSP2 CTLA4 ATP6V1B1 ANKRD44 POMC LBX2 DOK1 DNAH7 ALS2 GALM SPP2 NOSTRIN LIMS2 POTEF PNPT1 MAL SLC20A1 SLC4A5 TMEM127 RNF149 ITGAV SPDYA HADHB QPCT FEZ2 PER2

Column: nar_gkl529_gkl529_Supplementary_Table_1.xls-Chrom2_G4-HGNC
Caption: [Supplementary Material]
Genes (719): SLC19A3 SLC3A1 NDUFA10 FAM117B SPAG16 TEX261 FHL2 ORC4 ORMDL1 KCNJ3 CD28 IL36G GYPC PMS1 ANXA4 ATG4B MRPL30 NRBP1 CRIM1 CCNT2 KCNF1 CNNM3 ACVR1C CD8A NCOA1 FAHD2A COMMD1 GPR35 TTL MCM6 THUMPD2 TIA1 PDE1A G6PC2 ARID5A WNT6 NCKAP1 COX5B AGPS ALPP ATIC MSH2 SNRNP200 PROM2 PPM1B CYRIA ALPG HNRNPA3 SPP2 ECEL1 PASK MRPL33 DLX1 ITGB1BP1 DCTN1 CRYGB IGFBP5 EGR4 DGUOK DOK1 RHOB PRLH HAAO RAPGEF4 IL36RN KCNS3 REG3G SMYD5 KLHL41 E2F6 ZNF513 MRPS5 HECW2 CAD SP140 KYNU NUP35 TTC7A FZD7 TRIM54 STK11IP IDH1 ASB1 ATP6V1E2 TXNDC9 PREPL NFE2L2 NCK2 TRIP12 CHST10 FN1 DDX18 RHOQ BUB1 NR4A2 ZNF514 STAMBP CHN1 TSN ASAP2 SLC16A14 GALNT13 SLC1A4 ORC2 TTLL4 INHBB SCN2A DPP4 CPSF3 BBS5 WDR12 UXS1 TACR1 PEX13 RBMS1 DPP10 HADHB ST3GAL5 B3GALT1 LCLAT1 BIN1 ID2 STK36 PREB OTOS GPR17 HOXD3 ARL5A GDF7 USP39 INO80B IL1A SIX2 BAZ2B GPR39 EIF4E2 DYSF MLPH LY75 HOXD10 MBOAT2 GGCX RBKS NBEAL1 KCNH7 CUL3 TLK1 KCNE4 ICOS ADCY3 PAX3 ACTR3 ARHGEF4 RNF149 STK39 FOSL2 XRCC5 MYCN PRKD3 BCL11A LOXL3 ACTR2 SPTBN1 SLC23A3 BABAM2 CDK15 DNAH7 STAT1 DPYSL5 IGFBP2 ANKRD23 GPN1 GLI2 SLC4A3 GRB14 PECR CYP1B1 GTF3C3 AUP1 SDC1 ASXL2 MPHOSPH10 LMAN2L STAM2 AAMP ACTG2 TANK POLR2D IL18R1 NDUFB3 HOXD9 LIMS1 ABCA12 TIGD1 SEMA4C POLE4 TGOLN2 DQX1 RIF1 RNF25 RANBP2 ABCG5 CHRND EFEMP1 PLEK CHRNG TAF1B HTRA2 PSMD14 MYT1L ALS2 IL1B CREG2 LRRTM4 WDR35 KLF11 DNAJC5G EIF2B4 INHA ALPI SERTAD2 ALLC RND3 NLRC4 IMP4 MTHFD2 RALB MATN3 KRTCAP3 CYP20A1 SP3 TUBA4B IKZF2 SMYD1 VAMP5 COX7A2L STARD7 SCRN3 XDH SLC8A1 GCC2 UBE2E3 NCAPH MAT2A TCF7L1 SPRED2 PDK1 PAPOLG PRKCE CPS1 FASTKD2 POU3F3 MYL1 GAL3ST2 GMPPA UBXN4 EML4 EFHD1 OSGEPL1 CEBPZ PAX8 B3GNT7 MGAT5 CNGA3 OTX1 CTDSP1 TPO COPS8 GALNT14 ACOXL ANAPC1 SCN3A LANCL1 CIAO1 GALNT5 DOCK10 USP37 SERPINE2 HTR2B MRPL19 GPR45 REG1B FZD5 LAPTM4A CPO PIGF EDAR MSTN TGFBRAP1 OR6B3 NPPC HOXD13 TRAPPC12 SLC30A3 PFN4 SMC6 NPHP1 CXCR2 EPB41L5 SRD5A2 GLS SFXN5 ASTL ITSN2 YWHAQ RPL37A PTPRN NFU1 MAPRE3 CASP10 RNASEH1 NAT8 CD302 DARS1 GPC1 KIF3C MAL KCNJ13 USP34 PROKR1 SNRPG PDE6D PTPN18 MARCO IL36B ZNG1B PRKAG3 THADA PTPN4 TFPI PROC MERTK LRRFIP1 C1QL2 DLX2 TSGA10 ABCB6 TNP1 GPR55 CYBRD1 TSPYL6 SOX11 CAVIN2 SCG2 PLEKHB2 IL1R1 STK17B TRAK2 RAB10 ING5 CERKL OTOF SLC25A12 SLC5A7 HOXD12 TMEM237 MEIS1 YPEL5 SH3BP4 PNPT1 WDR54 DRC11 KHK CASP8 QPCT IL1RN CAPG MTIF2 ACTR1B PCBP1 DYNC1I2 KCTD18 FARSB CACNB4 IL1R2 ATP6V1C2 UGGT1 ILKAP OR6B2 PER2 SCLY SLC9A2 ACVR1 MDH1 EPCAM RPL31 SCN7A TMSB10 ICA1L DGKD PLEKHH2 ATF2 LHCGR EMX1 CNNM4 HDLBP FIGN UCN SNX17 ADAM23 TRIB2 LIMS3 AGFG1 HADHA MCEE RRM2 SATB2 HES6 INPP5D TMEM17 WNT10A ATG9A MRPS9 DNAJC10 CALCRL IL37 ANTXR1 SF3B1 HNRNPLL FABP1 TGFA GAD1 DNPEP RSAD2 DUSP11 PHOSPHO2 STRN CFC1 UGP2 ZFP36L2 SLC5A6 ITGA4 EPHA4 LPIN1 NAB1 DES ITGAV WDR33 MSH6 EPAS1 ADGRF3 HDAC4 COBLL1 RPRM TMEFF2 RPIA IL36A ARHGAP25 GKN1 LTBP1 BOLL MCFD2 SOS1 TRIM43 FANCL SP110 ARPC2 LRP1B REG1A ZNF385B RAB6C STK25 SEMA4F REL CXCR4 CREB1 SGPP2 MOGAT1 SIX3 CDK5R2 SOCS5 ERCC3 REG3A BOK NGEF WDFY1 NT5C1B TP53I3 SP100 TTC21B NMUR1 PLCL1 EHBP1 SPDYA FMNL2 ABCG8 ACKR3 PLEKHA3 CLK1 RPS27A HOXD1 MGAT4A EIPR1 ZNF2 GCA PIKFYVE EN1 UPP2 MRPL44 BMP10 GCG AFF3 RTKN ERMN CNOT9 NMI MAP3K2 FRZB ABHD1 STK16 KCNK3 ATL2 FLACC1 TMEM37 COL3A1 CYP26B1 SLC11A1 ARHGAP15 CYP27A1 CDCA7 FBXO36 ODC1 RNF103 FAM171B SLC39A10 HOXD4 SLC40A1 APOB REV1 SLC4A1AP INPP1 ATOH8 ADRA2B DUSP2 CLIP4 IL18RAP SUCLG1 NEU2 PTMA ACP1 ROCK2 OSBPL6 COL6A3 HOXD8 PKP4 ACADL TMEM18 NIF3L1 RTN4 HIBCH IMMT TRPM8 SLC35F5 RAMP1 THAP4 HPCAL1 PCYOX1 FSIP2 GALM CCT7 LNPK ASB3 SCTR PCGF1 TMEM185B STAT4 CFLAR SUMO1 SSB GPR155 IL38 DHX57 CATSPERT ASIC4 ZAP70 CGREF1 FOXD4L1 ABCB11 NRP2 CRYGA GCKR RAB17 ATG16L1 NXPH2 RPS7 RPE GLB1L ANKMY1 LIPT1 BIRC6 FARP2 HSPD1 MPV17 FNDC4 COLEC11 SNTG2 PDCL3 HK2 OXER1 ELMOD3 MOB4 BCL2L11 PPP1R7 CMKLR2 CCL20 ITGB6 CAB39 DHRS9 CNTNAP5 EIF2AK2 BARD1 PPIG NUCLEOLIN CRYGD CD8B ARL6IP6 WBP1 EEF1B2 EIF5B CTLA4 VIL1 RNPEPL1 CRYBA2 FKBP7 FAP STRADB CCT4 POLR1A RAPH1 GNLY PLA2R1 MOB1A CDC42EP3 CAPN13 RAB1A MARS2 IL33R GALNT3 ALK ARL4C VAX2 FKBP1B KCNIP3 CYTIP COPS7B SLC20A1 OSR1 CALM1 CD207 GPD2 KDM3A MTX2 MRPL53 IRS1 LCT ITM2C PSME4 HNMT ACSL3 TFCP2L1 KCNG3 ATP6V1B1 ZSWIM2 IHH GPR75 DNMT3A IL36R USP40 POMC AOX1 PSMD1 CLASP1 NTSR2 SFTPB ZEB2 ZNF638 PPP3R1 TNFAIP6 DTNB SAG NDUFS1 PLGLB1 IFIH1 RGPD8 DTYMK ERBB4 LRP2 UNC50 FEV AGXT FSHR CENPA HAT1 SPR VSNL1 PPM1G ALMS1 ACYP2 GTF3C2 ZNF512 PDIA6 XPO1 MXD1 MAP4K3 SESTD1 EIF2AK3 MAP2 TNS1 CRYGC NEUROD1 PPP1CB PLCD4 ADD2 NIFK PTH2R GPR148 DDX1 SULT1C2 EMILIN1
